Gene lists read by software from the paper's tables and supplementary files (Rummagene). Names were converted to human gene symbols, whatever the organism studied; row order is not kept.

Genes (20): CCL1, CCL11, CCL17, CCL2, CCL20, CCL21, CCL25, CCL28, CCL3, CCL5, CCR1, CCR10, CCR2, CCR3, CCR4, CCR5, CCR6, CCR7, CCR8, CCR9
Column: 1678-7757-jaos-23-5-0536.nxml--Unnamed_1
Caption: of the transcription factors and the CCLs and CCRs on each activation condition tested (**Table 1**)  Correlation analysis of transcription factors versus CCL and CCR mRNA expressions. The Pearson’s correlation coefficient (r) between the transcription factors T-bet (Th1), GATA-3 (Th2), and RORC2 (Th17) and the Th1-, Th2-, or Th17-associated CCLs and CCRs were calculated using T lymphocytes stimulated by autologous dendritic cells primed at a MOI=102 with the different A. actinomycetemcomitans serotypes. *p<0.05CCL2CCL3CCL5CCL25CCR1CCR2CCR5CCR9CCL1CCL11CCL17CCL28CCR3CCR4CCR8CCR10CCL20CCL21CCR6CCR7

Paper: PMC4621946
